Paper: PMC9626532
Source: Rummagene, which extracts columns of genes from supplementary tables. Genes are given as human symbols even where the study used another organism, and not in the table's order.

Column: Table1.DOCX-0-name
Caption: Click here for additional data file
Genes (28): ALDOC BARD1 BECN1 BNIP3 BNIP3L CAPZA2 CD300C CFL1 CHAF1A FLNA HK2 IKBKG IRF3 ITGAL LCP1 LILRB2 MAPK1 MCM6 NUP205 PBK PLS3 SMAD4 SP1 SRRM1 TFAM TOPBP1 UBE2D3 YTHDC2
